Paper: PMC8491851
Source: Rummagene, which extracts columns of genes from supplementary tables. Genes are given as human symbols even where the study used another organism, and not in the table's order.

Column: 455069091d37f8684306fba7.docx-1-ADAM8
Caption: GO terms were filtered out empirically. Subsequently, 96 GO terms were finally selected (see **supplementary Table 1**)
Genes (37): ADM ADRB2 AGO2 AKAP12 ANGPTL4 APOBEC3D APOBEC3F APOL3 ATF3 ATF4 ATXN7 BBC3 BCL10 BCL2A1 BCL3 BCL6 BDKRB2 BHLHE40 BIRC3 BMF BMP2 BRAF BST2 BTG2 BTN2A2 BTN3A1 CASP1 CCBE1 CCL2 CCL20 CCL5 CD274 CD55 CD68 CEACAM1 CLEC4E CMPK2

Column: 455069091d37f8684306fba7.docx-1-CNOT4
Caption: GO terms were filtered out empirically. Subsequently, 96 GO terms were finally selected (see **supplementary Table 1**)
Genes (37): CPEB2 CPEB3 CPEB4 CREBRF CSF1 CSF1R CSF2 CSF3 CX3CL1 CXCL1 CXCL10 CXCL11 CXCL2 CXCL3 CYLD CYP1A1 CYP3A5 DAB2IP DDX60 DHX58 DLL1 DTX3L DUOX2 DUSP1 DUSP10 EFNA1 EGR1 EHD4 EIF2AK2 EREG ERRFI1 ETS1 F3 FER FGF18 FOS RIGI

Column: 455069091d37f8684306fba7.docx-1-FOSB
Caption: GO terms were filtered out empirically. Subsequently, 96 GO terms were finally selected (see **supplementary Table 1**)
Genes (37): FOSL1 FOXO1 FOXO3 FRS2 FST G0S2 GADD45A GADD45B GATA3 GATA6 GBP1 GBP2 GBP3 GBP4 GBP5 GDF15 HAS2 HBEGF HDAC9 HERC5 HES1 HIVEP1 HLA-F ICAM1 IDO1 IER3 IFI16 IFI35 IFI44L IFI6 IFIH1 IFIT1 IFIT2 IFIT3 IFIT5 IFITM1 IFITM2

Column: 455069091d37f8684306fba7.docx-1-IFITM3
Caption: GO terms were filtered out empirically. Subsequently, 96 GO terms were finally selected (see **supplementary Table 1**)
Genes (37): IFNB1 IFNGR2 IFNL1 IFNL2 IFNL3 IL10RA IL11 IL12A IL15 IL1A IL22RA1 IL23A IL6 INHBA INO80D IRAK2 IRF1 IRF2 IRF7 IRF9 IRS2 ISG15 ISG20 JAK2 JMJD1C JMY JUN JUNB KDM6A KDM6B KLF2 KLF4 KLF5 KMO LGALS9 LIF LTB

Column: 455069091d37f8684306fba7.docx-1-LYST
Caption: GO terms were filtered out empirically. Subsequently, 96 GO terms were finally selected (see **supplementary Table 1**)
Genes (36): MAP3K13 MAP3K8 MIER1 MT2A MUC1 MX1 MX2 MYD88 NAMPT NCOA7 NEDD9 NFAT5 NFE2L2 NFKB1 NFKB2 NFKBIA NFKBID NFKBIE NFKBIZ NGFR NKX3-1 NLRC5 NMI NOD2 NR1D1 NR3C1 NR4A2 NR4A3 NUAK2 OAS1 OAS2 OAS3 OASL OPTN OTUD1 OTUD4

Column: 455069091d37f8684306fba7.docx-1-PARP10
Caption: GO terms were filtered out empirically. Subsequently, 96 GO terms were finally selected (see **supplementary Table 1**)
Genes (37): PARP14 PARP9 PCK1 PDE10A PDE4B PDE4D PDGFB PELI1 PER1 PER2 PIK3AP1 PIM1 PIP5K1A PLAUR PLSCR1 PMAIP1 PML PNPT1 PPP1R15A PPP2R5B PRKCE PRKD2 PROX1 PSMB8 PSMB9 PTGER4 PTGS2 PTX3 PYROXD1 RASGRP1 REL RELB RET RICTOR RIOK3 RIPK2 RORA

Column: 455069091d37f8684306fba7.docx-1-RREB1
Caption: GO terms were filtered out empirically. Subsequently, 96 GO terms were finally selected (see **supplementary Table 1**)
Genes (37): RSAD2 RSF1 RUNX2 SAMD4A SAMHD1 SDC4 SECTM1 SELE SEMA7A SH2B3 SIK1 SKIL SLC5A5 SMAD3 SMAD7 SMURF1 SNAI1 SOCS1 SOCS2 SOCS3 SOD2 SOX9 SP100 SPRY2 STAT1 STAT2 STAT5A TANK TCF7L2 TET2 TET3 THBD TICAM1 TLR3 TMEM106A TNF TNFAIP3

Column: 455069091d37f8684306fba7.docx-1-TNFRSF9
Caption: GO terms were filtered out empirically. Subsequently, 96 GO terms were finally selected (see **supplementary Table 1**)
Genes (32): TNFSF10 TNFSF13B TP53BP2 TRAF1 TREX1 TRIB1 TRIM14 TRIM21 TRIM22 TRIM25 TRIM38 TRIM5 UBA7 UBASH3A UBE2L6 USP18 USP42 USP43 USP53 VEGFA XAF1 YOD1 ZBTB20 ZC3H12A ZC3HAV1 ZEB2 ZFP36 ZFP36L1 ZNF175 ZNF277 ZNF462 ZNF675
